Paper: PMC193624
Source: Rummagene, which extracts columns of genes from supplementary tables. Genes are given as human symbols even where the study used another organism, and not in the table's order.

Column: gb-2003-4-7-222.nxml--Gene
Caption: differentially expressed (greater or less than two-fold) in the study by Qi et al. [**1**]  Transcription factors most abundantly regulated during osteoblast differentiationIncreasedDGSIZNF177NCOR2CRABP1IRX2ANR1H2GATA1POU2F1MAD4ZNF143ZNF133SHOX2DecreasedMYCZNF6CA150TCEB1
Genes (15): SHOX2 ZNF143 ELOC MYC ZNF177 TCERG1 GATA1 NR1H2 POU2F1 NCOR2 ZNF133 CRABP1 ESS2 ZNF711 MXD4
